Gene lists read by software from the paper's tables and supplementary files (Rummagene). Names were converted to human gene symbols, whatever the organism studied; row order is not kept.

Genes (43): ALDH7A1, ALDOC, AQP4, BASP1, BDNF, CALB1, CHRM4, DIMT1, DPYSL2, ENO1, ETNPPL, FGF1, FGF2, FGFR1, FGFR2, FGFR3, GAD1, GAP43, GLS, GLUL, GPR37, GPRC5B, GRIA2, HINT1, IFITM3, MAG, MDH1, NCAM1, NTRK2, PRDX2, PRPF19, RGS4, SERPINA3, SYN2, TF, UCHL1, VDAC1, YWHAB, YWHAE, YWHAG, YWHAH, YWHAQ, YWHAZ
Column: v1.xml-TABLE_2-Unnamed_0

Genes (25): ALDH1A1, ATP6V1E1, CNP, DNM1, EHD3, ENO1, ENO2, ESD, GAP43, GLUL, GSN, HSPA1A, HSPA2, HSPA8, LHPP, MDH1, NDUFV2, NSF, PDHA1, PDHB, TF, UCHL1, UQCRC1, VDAC1, YARS1
Column: v1.xml-Table_Box_2-Direction_of_fold_change_in_schizophrenia

Paper: PMC2675576
